Source: Rummagene, which extracts columns of genes from supplementary tables. Genes are given as human symbols even where the study used another organism, and not in the table's order.

Genes (13): AR CA1 CA2 CPA1 CPA3 CPB2 DRD1 F3 NR3C1 PPARA PPARD PPARG SHBG
Column: ao5c07822_si_001.pdf-43-SCD

Genes (13): ALOX12 CA1 CA12 CA14 CA2 CA4 CA6 CA7 CA9 FFAR1 NMUR2 SHBG TRPM8
Column: ao5c07822_si_001.pdf-44-SERPIN_A6

Genes (12): ACHE ADRA2A CA12 CA7 CHRM1 CHRM2 CNR1 CNR2 CYP2A6 IDE NR1H3 PPARA
Column: ao5c07822_si_001.pdf-45-ADRA2

Genes (15): ALOX5 CA1 CA12 CA13 CA14 CA2 CA4 CA5A CA6 CA7 CA9 DRD1 DRD2 MMP9 PRKCA
Column: ao5c07822_si_001.pdf-46-DRD2

Genes (13): AR CA14 CA5A CA5B CA9 CHRM4 CHRM5 MMP2 PTPN1 SHBG SRD5A1 SRD5A2 TAAR1
Column: ao5c07822_si_001.pdf-47-MMP1

Genes (9): ACHE CHRM1 CHRM2 CHRM3 CHRM4 CHRM5 CNR1 CNR2 HTR2C
Column: ao5c07822_si_001.pdf-48-CHRM2

Genes (15): ABCC1 ACHE BCHE CA12 CA9 CHRM3 HTR1B HTR1D HTR2C HTR6 MAOA MPO PTGS1 SLC6A3 SLC6A4
Column: ao5c07822_si_001.pdf-49-HTR2C

Genes (11): CYP1B1 DYRK4 HASPIN HRH3 NFKB1 NQO2 PPARA PPARD PPARG PTGS1 PTGS2
Column: ao5c07822_si_001.pdf-50-ACHE

Genes (9): CLK4 CSNK1D HTR2A HTR2C HTR6 HTR7 MAOA NISCH SLC6A2
Column: ao5c07822_si_001.pdf-51-CDK5R1_CDK5

Genes (13): AKR1B1 ATP12A AVPR2 CLK2 DYRK2 DYRK3 FLT3 IGF1R MAOA NOX4 NR1H3 PIM3 XDH
Column: ao5c07822_si_001.pdf-52-CLK1

Genes (16): ALOX5 AURKB CA1 CA2 CA7 DAPK1 DRD4 EGFR F2 GLO1 GSK3B MPO PIK3R1 PIM1 PYGL SRC
Column: ao5c07822_si_001.pdf-53-CYP19A_1

Genes (17): ALOX12 ALOX15 CA12 CA14 CA3 CA4 CA6 CA9 CDK1 KDR MET MMP13 MMP2 MMP3 MMP9 PKN1 PLK1
Column: ao5c07822_si_001.pdf-54-PTK2

Genes (13): ABCB1 ABCG2 AKR1C1 AKR1C2 AKT1 ALK AXL BACE1 CA5A CXCR1 CYP1B1 NEK6 NUAK1
Column: ao5c07822_si_001.pdf-55-NEK2

Genes (8): CYP2D6 GPR35 HTR2A HTR2B HTR6 SLC6A3 SLC6A4 XDH
Column: ao5c07822_si_001.pdf-57-DRD3

Genes (43): BLOC1S3 CD36 F10 F11 F13A1 F2 F3 F5 F7 F8 F9 FGA FGB FGG FLI1 GATA1 GFI1B GGCX GP1BA GP1BB GP6 GP9 HPS6 IL10 IL1B IL6 ITGA2 ITGA2B ITGB3 MCFD2 NOD2 P2RY12 PLA2G4A RASGRP2 RUNX1 SERPINE1 SERPINF2 STAT3 THBD TNF TP53 VKORC1 VWF
Column: ao5c07822_si_001.pdf-58-Combined_list_of_proteins

Genes (46): ABCB1 ALB ANKRD26 AP3B1 BRAF CRP CTLA4 CTNNB1 CXCL8 CYP2C19 F13B FAS FERMT3 GAST GNAS HLA-B HLA-DRB1 HPS1 HPS4 HRH2 IFNG IL1RN IL23R JAK2 KRAS LMAN1 LYST MPL MPO PIK3CA PLAT PLAU PRKACG PTEN PTGS1 PTGS2 PTPN11 SERPINA1 SERPINC1 SMAD4 SST TERT TGFB1 THPO TLR4 WAS
Column: ao5c07822_si_001.pdf-59-HPS3

Genes (44): ABO ACE AKT1 ALPL BID BLOC1S6 CCK CFTR CHST2 CXCL8 EDN1 EEF1A2 EGF EGFR ELANE ESR1 GAST GNE HBA1 HBA2 HBB HRH2 IL10 IL1B IL27 IL6 INSRR KIT MEFV MLH1 MYH9 NOS2 PLA2G4A POMC PSCA PTGS2 S100A8 SCT SLCO1B1 STAT3 TGFB1 TLR2 TNF VKORC1
Column: ao5c07822_si_001.pdf-60-CD40LG

Genes (43): ABCB1 ALKBH1 APC CCK CDKN2A CRP CTNNB1 CXCL8 CYP2C19 EGF EGFR GAST GIP HLA-DQA1 HLA-DRB1 HRH2 IL10 IL12B IL1B IL1RN IL6 LTA MEN1 MLH1 MPO MYCN NOD2 PDX1 PLA2G4A PTGS2 RHBDF2 S100A8 SCT SERPINA1 SMAD4 SST STAT3 TGFB1 TGFBR2 TLR2 TLR4 TNF TP53
Column: ao5c07822_si_001.pdf-61-INS

Genes (46): AKT1 APC ASCC1 BRAF BRCA1 BRCA2 CRP CXCL8 CYP2C19 DCC DLEC1 EGF EP300 ERBB2 FBXW7 FGFR1 FGFR2 FGFR3 GAST HLA-DRB1 HRAS HRH2 IL10 IL1B KIT KRAS MET MYC NFE2L2 NOD2 NOTCH1 PDGFRA PIK3CA PTEN PTGS2 RHOA RNF6 SMAD4 SMO SOX2 STAT3 TERT TGFB1 TLR4 TNF WWOX
Column: ao5c07822_si_001.pdf-62-IL6

Genes (43): ABCB1 ALB ALK ARID1A ATP4A BLM BRIP1 CCND1 CDH1 CDKN1A CRNN CTLA4 ELANE ERBB4 FAS FGF2 GSTP1 HIF1A HLA-B HLA-DQB1 IFNG IL1RN IL2 IL23R IL4 LRRC56 MLH1 MMP1 MSR1 MYCN NFKB1 NRAS PALB2 RAD51 S100A8 SMARCA4 SPAG11B SRC SST VEGFA VEGFB VEGFD ZEB1
Column: ao5c07822_si_001.pdf-63-CTHRC1

Genes (46): AKT1 APC ATM ATP4A BRAF BRCA1 BRCA2 CDH1 CDKN2A CHEK2 CTNNA1 CTNNB1 CXCL8 EGFR EPCAM ERBB2 FAS FGFR2 GAST HRH2 IL10 IL1B IL1RN IL6 KIT KRAS MET MLH1 MSH2 MSH6 MUTYH NF1 NOD2 PALB2 PDGFRA PIK3CA PMS2 PTEN PTGER2 SDHB SDHD SMAD4 STK11 TNF TP53 VEGFC
Column: ao5c07822_si_001.pdf-64-PTGER2

Genes (46): ARID1A ATP12A BARD1 BMPR1A BRIP1 C11orf65 CASP10 CCK CDK4 CYP2C19 EGF ERBB3 FBXW7 FGFR1 GHRL GIP GIPR HRAS IRF1 LIPF MEN1 MUC5AC MUC6 MYC NBN NFKB1 NOS2 NOTCH1 NRAS PTGS2 RAD51C RAD51D RHOA S100A8 SDHA SDHC SOD2 SRC SST STAT3 TERT TFF1 TFF2 TGFB1 TGFBR2 TLR4
Column: ao5c07822_si_001.pdf-65-MUC2

Genes (46): ABCB1 ALB CBLIF CDX2 CLDN18 CRP CTLA4 ERBB4 FANCI FGFR3 GCG GNAS HLA-B HLA-DRB1 HOXB13 IFNG IL17A IL2 IL23R IL4 INS KLF6 MAP2K1 MAX MMP1 MMP9 MPO MTHFR MTOR PLA2G4A PMS1 PRKAR1A PRKDC PSCA PTGS1 PTPN11 RET RNF43 SCT SDHAF2 SMARCB1 SMO TOE1 TUG1 VEGFA YAP1
Column: ao5c07822_si_001.pdf-66-FAS

Genes (43): ADM ANGPT1 B2M CAT CCK CCNE1 CDKN1A CDKN1B CXCL8 EGF EPO FGF2 GAST GHRL GRP GSTM1 HRH2 IAPP ICAM1 IL1B LEP MLN MMP2 MMP9 MT-CO2 MUC1 MUC5AC NFKB1 NOS2 NOS3 NRG1 OXT POLE PTGS1 PTGS2 RELA SST TFF1 TGFA TMEM127 TNF VEGFA VGF
Column: ao5c07822_si_001.pdf-67-BCL2

Genes (36): ABCC8 ALB ALKBH1 CASP3 CASP8 CPT2 CXCL8 EGFR FAS GAST GRP HIF1A HLA-B HLA-DRB1 IFNG IL10 IL1B IL23R IL6 MALT1 MZB1 NLRP3 NOD2 NOS2 NOTCH2 PTGS2 STAT3 TGFB1 TICAM1 TLR3 TLR4 TNF TNFAIP3 TP53 TRAF3 VEGFA
Column: ao5c07822_si_001.pdf-68-MAPK3

Genes (46): ABCB1 ACE AIFM1 ALB APOE ATM BAX BCL2 CCL2 CRLF1 CRP CTLA4 CTNNB1 EGF ESR1 FASLG FGF2 HLA-DRB1 ICAM1 IFIH1 IGF1 IL13 IL17A IL2 IL4 INS JUN MAPK1 MAPK14 MAPK8 MAPT MMP9 NFKB1 NOD2 NOS3 PINK1 PPARG PTEN SLC2A1 SOD1 STAT1 TBC1D24 TLR2 TNFRSF1A TNFSF10 UNC93B1
Column: ao5c07822_si_001.pdf-69-AKT1

Genes (46): AICDA APP BDNF BRAF CAT CD4 CD40LG CDKN1A CDKN2A CFLAR CYCS CYP2C19 CYP3A4 F2 FADD GAST HMOX1 IL1A IL1RN IRF3 JAK2 KRAS MEFV MMP1 MPO MYC NFE2L2 PARP1 PIK3CA PLA2G4A PRKN PRRT2 RELA RYR1 SERPINE1 SLC16A1 SNCA SRC SST TBK1 TERT TGFBI TH TNFRSF10B TRMU XIAP
Column: ao5c07822_si_001.pdf-70-IL18

Genes (46): BRCA2 CASP9 CCL5 CCND1 CD40 CDH1 CSF2 CSF3 CXCL10 CYP2D6 EDN1 ELANE EP300 EPO ERBB2 F3 FOS FOXP3 G6PD GBA1 HRAS HRH2 IFNA1 IL23R IL2RA IL5 LEP LRRK2 MET MMP2 MTHFR NFKBIA NGF NOTCH1 PARK7 PLA2G6 POLG PTGS1 RIPK1 RYR2 SLC6A3 SMAD4 SPP1 SQSTM1 TNFRSF10A VHL
Column: ao5c07822_si_001.pdf-71-BRCA1

Genes (46): AGT ALOX5 APC ATP7B BCL2L1 CD36 CDKN1B CHEK2 CREBBP CXCL12 CXCR4 CYP2C9 DRD2 F5 GCH1 GFAP HGF HLA-A HSPA4 HTR2A IKBKB ITGAM KIT LITAF LMNA MAP2K1 MAPK3 MCL1 MLH1 MTOR NR3C1 PCNA PDGFB PIK3CG PTPN11 RAC1 RB1 S100A8 SMAD3 SOCS1 SOD2 TGIF1 TNFSF11 VCAM1 VCP VWF
Column: ao5c07822_si_001.pdf-72-NTRK1

Genes (46): ADA ADIPOQ CASP1 CCL11 CCL3 CDK4 CFTR CREB1 CYP1A2 FGFR2 GCK GDAP1 GHRL GLA GSR GSTM1 HLA-DQB1 HNF4A IFITM3 IKBKG IL12B IL1R1 IL22 ITGB2 KCNJ11 KNG1 LPL LTA PLG PRKCD PRL PRNP PSAP PTPN22 RAF1 RHOA SELE SETD2 SIRT1 SLC22A5 STAT6 TIMP1 TNFAIP6 TP63 TTR VDR
Column: ao5c07822_si_001.pdf-73-CYP1A1

Genes (46): AR ATG16L1 ATP13A2 BIRC5 BMP2 CAV1 CBS CCR5 CHUK CSF1R CYP1B1 DDIT3 EGLN1 EPAS1 FCGR2A FGFR3 FLT1 FN1 FUS GNAS GPT GSTP1 HBB HFE HSP90AA1 HSPB1 ICOS IFITM1 IGF1R IL10RA KDR LDLR MAPK10 MMP3 MSH2 NLRP12 NOTCH3 PDGFRB PLAU POMC RAI1 RUNX1 SELP SLC11A1 SPG11 XDH
Column: ao5c07822_si_001.pdf-74-IL15

Genes (46): ANXA5 BMP6 CALCA CLU COMT CTSD DNMT1 EBI3 GRN HNF1A IFNB1 IL10 IL1B IL3 IL6 ITK KCNQ1 LIF LTF MECP2 MVK NAT2 NOD2 NPC1 PDCD1 PRKCA PRTN3 PTPN6 RET SERPINF1 SIGMAR1 SLC6A4 SMAD2 SP1 STAT4 SYK TBX21 TGFA TGFBR1 TGFBR2 THBD TNF TNFRSF11B TOR1A TYK2 UBE3A
Column: ao5c07822_si_001.pdf-75-UCHL1

Genes (35): ABCB1 ALB BRAF CRP CSF3 CTLA4 CXCL8 CYP2C19 EGF EGFR GAST GLRX5 HLA-B HLA-DRB1 HRH2 IFNG IL10 IL1B IL1RN IL2 IL23R IL6 MEFV MPO NOD2 PHEX PTGS2 SLC25A38 STAT3 TET2 TGFB1 TLR4 TMPRSS6 TNF TP53
Column: ao5c07822_si_001.pdf-76-TLR4

Genes (46): AKT1 ALB ATM CAT CPT2 CRH CRP CXCL8 EGF EIF2AK3 G3BP1 G3BP2 GAST GSR HMOX1 HRH2 HSPA4 HSPA5 IFNG IL10 IL1B IL1RN IL23R IL6 INS MAPK14 MAPK8 MEFV MPO NFE2L2 NFKB1 NLRP3 NOD2 NOS2 NR3C1 OXSR1 PTGS2 RYR2 SLC6A4 SOD1 SOD2 STAT3 TGFB1 TLR4 TP53 XBP1
Column: ao5c07822_si_001.pdf-77-TNF

Genes (35): ACE AP5B1 ATF4 ATF6 ATP4A BDNF BRAF CA3 CDKN2A CHGA CTNNB1 CYP2C19 DDIT3 EIF2S1 ERN1 FAS G6PD GAST GRP HLA-B HLA-DRB1 HRH2 HSF1 IL1B IL2 IL6 MAPK14 MEN1 NFKB1 PLA2G4A SCT SST TNF TP53 XDH
Column: ao5c07822_si_001.pdf-78-MAPK1

Genes (30): AVP CASR CCKBR CCL21 CDKN2A CHGA CRH EGF ERBB2 FFAR1 FKBPL GAST GCG GH1 GLP1R GRP GRPR HGF HRH2 IAPP INS KRAS MEN1 PBX2 PPY SCT SCTR SLC38A3 SST VIP
Column: ao5c07822_si_001.pdf-79-GAST

Genes (35): ABCB1 AKT1 ALK ALOX5 AR ATP12A CA3 CYP1B1 CYP2D6 DRD2 EGFR F2 F3 FFAR1 G6PD HTR2A IGF1R KDR MET MMP1 MMP2 MMP3 MMP9 MPO NFKB1 NR3C1 PPARG PRKCA PTGS1 PTGS2 SIGMAR1 SLC6A3 SLC6A4 SRC XDH
Column: ao5c07822_si_001.pdf-80-Common_protein_targets

Paper: PMC12771444
